Source: Rummagene, which extracts columns of genes from supplementary tables. Genes are given as human symbols even where the study used another organism, and not in the table's order.

Genes (116): CHMP4A, VPS16, ARRB1, VPS26A, CYB561A3, RNF128, ATP8A1, ABCB6, BTK, SLC38A7, GPC1, ATP6V0C, TMBIM1, CTSG, CORO1A, DENND3, CDIP1, PLBD2, RAB5C, RAB37, STARD3NL, CCZ1B, TMEM74, MAP1LC3A, FTH1, SPNS1, LAT, OCA2, LAT2, HOOK3, SURF4, TXNDC5, OCIAD2, PLA2G3, SNX6, GNB1, TMEM150C, CREG1, SRPX, MARCHF2, TMEM63A, MEAK7, PLAC8, ADA, CD34, AGA, CTNS, LRRC8A, CLN8, TPCN1, MARCHF3, CLCN6, EVA1A, RUBCNL, TOM1L1, RNASEK, FNBP1, ATP6V1D, PRDX6, VASN, KLC2, TRAF3IP3, TSG101, CDX2, PTGDS, GALNS, CXCR4, KIT, HSP90AA1, TMEM106B, TMEM9, GPR137C, SLC3A2, ABCA5, CHMP3, HLA-DOB, PLA2G15, GYG1, FUCA1, GPC2, HSD17B1, ACLY, NFAM1, OSTM1, TPP1, HOOK2, GPRASP1, PIK3CG, TMEM9B, WDR48, NPRL2, TM9SF1, PXK, MANBA, AP2M1, SLC44A2, NCF1, CAPN1, GAK, CTSC, DEPDC5, RNASE3, RRAGA, ARSG, LRRK2, CLN3, IRAG2, TMEM192, ARHGAP45, HOOK1, TSLIG3A, PSEN1, RBSN, HDAC6, LIPA, SLC7A5
Column: medi-102-e34275-s001.xlsx-Supp_Table_S1-Unnamed_0; medi-102-e34275-s001.xlsx-Supp_Table_S1-gene

Paper: PMC10344503
